Paper: PMC10904515
Source: Rummagene, which extracts columns of genes from supplementary tables. Genes are given as human symbols even where the study used another organism, and not in the table's order.

Column: 10741_2023_Article_10352.nxml-Table_1-Gene
Genes (16): MYH6, TCAP, MYOZ2, TNNT2, TPM1, MYH7, PPP1R12C, TNNI3, VCL, CSRP3, MYLK3, TTN, MYL3, ACTC1, ATP2A2, MYL2
